Paper: PMC13782558
Source: Rummagene, which extracts columns of genes from supplementary tables. Genes are given as human symbols even where the study used another organism, and not in the table's order.

Column: 41420_2026_3278_MOESM2_ESM.pdf-0-Primer_Name
Genes (9): GAPDH, H1-5, H2AC7, H2AC6, H2BC7, H2BC6, H2AC20, H2AC21, H3C1
